Paper: PMC11744876
Gene lists read by software from the paper's tables and supplementary files (Rummagene). Names were converted to human gene symbols, whatever the organism studied; row order is not kept.

Column: 12610_2024_Article_247.nxml-Table_1-Target_name
Genes (9): BCL2, CYP1A1, CYP1B1, ESR1, GAPDH, GSPT1, GSTM1, KDR, MAPK14
